Paper: PMC13587405
Source: Rummagene, which extracts columns of genes from supplementary tables. Genes are given as human symbols even where the study used another organism, and not in the table's order.

Column: 12943_2026_2801_MOESM1_ESM.pdf-32-CCL21
Genes (18): CCL22 CXCL9 CXCL16 CCL28 CCL5 IL16 CXCL1 CXCL10 CCL27 CXCL5 CXCL2 CXCL12 CCL8 CCL11 RARRES2 CXCL11 CCL2 CXCL13

Column: 12943_2026_2801_MOESM1_ESM.pdf-38-CD36
Genes (16): PTPRC AIF1 SMN1 MRC1 CTNNB1 FOXP3 CD44 PECAM1 VIM COL1A1 PCNA S100A9 CD68 CAV1 CD274 CD86

Column: 12943_2026_2801_MOESM1_ESM.pdf-38-FOXP33
Genes (11): COL1A1 AIF1 S100A9 CTNNB1 MKI67 PCNA PTPRC VIM CD68 CD274 MRC1
